Paper: PMC3817107
Source: Rummagene, which extracts columns of genes from supplementary tables. Genes are given as human symbols even where the study used another organism, and not in the table's order.

Column: pone.0079841.s004.doc-0-Gene
Caption: each gene using appropriate forward and reverse primers. The primers used are listed in **Table S1**  List of primers sequence used. (DOC)  Click here for additional data file
Genes (10): CD36 COX4I1 G6PC1 GOT2 PCK2 PNPLA2 SLC27A1 SLC27A2 SLC27A4 SLC27A5
